Gene lists read by software from the paper's tables and supplementary files (Rummagene). Names were converted to human gene symbols, whatever the organism studied; row order is not kept.

Genes (5): CD8A CD19 CD4 NCAM1 PTPRC
Column: medsci-13-00314.nxml-Table_1-Markers

Paper: PMC12734634
